Source: Rummagene, which extracts columns of genes from supplementary tables. Genes are given as human symbols even where the study used another organism, and not in the table's order.

Genes (53): ACAN, ACY3, AMH, AR, BARHL1, C10orf105, CDH7, CDKL5, CLEC4F, COL11A1, COL28A1, CREB3L1, DDIT4L, DUSP4, EMILIN3, EPHA6, ETV4, GABRA2, GALR1, HOXA13, IL1B, LEFTY2, LHX1, LHX5, LRRC14B, MADCAM1, MMEL1, MOXD1, MSTN, MSX2, NDST3, OR4N2, PCDHGA3, PDGFD, POU4F1, RELN, RPE65, SEMA3A, SHISA9, SLC39A12, SLC7A10, SP8, STC2, SULF1, TFPI, TMPRSS3, TNNT1, TRIM67, TRPM3, VGF, WIF1, ZFR2, ZNF676
Column: 41598_2022_7223_MOESM3_ESM.docx-3-Genes
Caption: DMD expression remained significant whilst tumour subtype did not (P = 0.005, Supplementary Table **S1**)  Supplementary Information

Genes (815): ABCA6, ABCC12, ABCC3, ABCG4, ACAN, ACP7, ACTC1, ACTG2, ACTL6B, ACY3, ADAD2, ADAMDEC1, ADAMTS15, ADAMTS18, ADAMTS20, ADCY1, ADCYAP1, ADGRE1, AIFM3, AK5, ALDH1A3, AMER3, AMH, ANKRD22, ANKRD34C, ANKRD55, ANO3, APLNR, APOL4, AQP1, AQP5, AR, ARHGAP36, ARMC3, ARSF, ARX, ASB2, ASIC2, ASIC4, ASPM, ATP2B3, ATP8A2, AURKB, B3GNT4, BARHL1, BCL11A, BEX5, BHLHE22, BICDL1, BIRC5, BUB1B, C10orf105, C11orf87, C1QL2, C1QL3, C1QL4, C4orf50, C7orf57, C8orf34, CA12, CA7, CABP1, CACNA1B, CACNA1G, CACNA1I, CACNA2D1, CACNA2D3, CACNG2, CACNG3, CALB1, CALB2, CALHM1, CALN1, CALY, CAMK1G, CAMK2A, CAMK2B, CAMK4, CAMKV, CARMIL2, CARNS1, CARTPT, CBLN2, CBLN4, CCK, CCKBR, CCL18, CCL2, CCL3L3, CCL4, CCL8, CCN1, CCNA1, CCNB2, CCNO, CD163, CD209, CD22, CD300LG, CD48, CDC45, CDH15, CDH18, CDH19, CDH7, CDH8, CDH9, CDK5R2, CDKL2, CDKL5, CELF4, CENPV, CES1, CFAP90, CH25H, CHD5, CHGA, CHI3L1, CHI3L2, CHIT1, CHRDL1, CHRM1, CHRM3, CHRM5, CHRNA2, CHST9, CIDEA, CKAP2L, CLCA4, CLDN10, CLDN11, CLEC17A, CLEC2L, CLEC4F, CLEC4G, CLEC5A, CLUL1, CLVS1, CLVS2, CNDP1, CNGB1, CNMD, CNN1, CNNM1, CNTN2, CNTN5, CNTN6, CNTNAP4, CNTNAP5, COL11A1, COL1A1, COL20A1, COL21A1, COL23A1, COL28A1, COL2A1, COL3A1, COL4A6, COL8A1, CP, CPAMD8, CPLX2, CPLX3, CPNE4, CPNE6, CPNE7, CPNE9, CPXM2, CRABP1, CREB3L1, CREG2, CRH, CRLF1, CRYM, CSTA, CT45A1, CTXN3, CUX2, CXCL1, CXCL10, CXCL14, CXCL8, CXCL9, CYB5R2, CYGB, CYP26B1, CYP4F12, CYP4F3, DACH2, DAO, DAPL1, DAW1, DCLK3, DDIT4L, DDN, DEFB119, DES, DGKK, DHRS2, DIO2, DLEC1, DLGAP2, DLGAP5, DLK1, DLL3, DLX1, DLX2, DMKN, DMRTA2, DMRTC1, DNM1, DOC2A, DPEP1, DRC11, DRD1, DRD5, DSG2, DUSP4, DYNLT5, EDA2R, EGR1, EGR2, EGR3, EGR4, EIF4E1B, EMILIN3, EMP3, EMX1, EN1, ENC1, ENTPD3, EPHA5, EPHA6, EPHA7, EPHB6, EPN3, ERMN, ESM1, ESPL1, ETNPPL, ETV4, EYA4, F13A1, F5, FABP5, FABP6, FADS6, FAM111B, FAM153A, FAM163A, FAM163B, FAM181A, FAM81B, FBLN7, FBN2, FCER1A, FCER2, FCGBP, FCGR2B, FOLH1, FOS, FOSB, FOXD3, FPR3, FREM2, FRMPD4, FSTL4, FSTL5, FXYD1, FXYD7, G0S2, G6PC2, GABRA1, GABRA2, GABRA4, GABRA5, GABRB2, GABRD, GABRG1, GABRG2, GAD2, GALNT17, GALNT9, GALNTL6, GALR1, GBP2, GBX2, GDA, GDF10, GFRA2, GJA3, GJB1, GJB2, GJB6, GJD2, GLP1R, GLRA2, GLRA3, GLS2, GLT1D1, GNG13, GNG3, GPC5, GPD1, GPNMB, GPR12, GPR17, GPR22, GPR26, GPR6, GPR62, GPR82, GPR83, GPRC5A, GPX3, GRB14, GREM1, GREM2, GRIK1, GRIN1, GRIN2A, GRIN2B, GRIN3A, GRIP2, GRM2, GRM4, GRM5, GRM7, GSDMC, GSTM5, HAMP, HAND2, HAPLN1, HAPLN2, HAPLN4, HAS1, HCN1, HCN4, HHIP, HIPK4, HJURP, HLA-DQA1, HLA-DQB1, HLA-DRB5, HMX1, HOOK1, HOXA10, HOXA11, HOXA13, HOXA7, HOXB3, HOXC10, HOXC4, HOXD3, HOXD4, HOXD8, HOXD9, HPCA, HPCAL4, HPD, HPSE2, HRH3, HS3ST2, HS6ST3, HSD11B1, HSPB3, HTR1A, HTR1E, HTR2C, HTR3B, HTR5A, ICAM5, IGSF1, IL13RA2, IL1B, IL1RN, IL33R, IL6, INA, INMT, INSM2, IP6K3, IQSEC3, IRX1, IRX2, IRX5, ISLR2, ITGA8, ITGB4, ITPRID1, JAML, KCNA1, KCNA4, KCNB2, KCNC2, KCNE5, KCNG1, KCNG3, KCNH3, KCNH5, KCNH7, KCNJ16, KCNJ3, KCNJ4, KCNK3, KCNK9, KCNS1, KCNS2, KCNT1, KCNV1, KIAA0319, KIF12, KIF19, KIF20A, KIRREL3, KLHL1, KLK5, KLK6, KLK7, KLRC2, KLRC4, KNCN, KNL1, KRT17, KRT19, L1CAM, LEFTY2, LGI1, LGR6, LHX1, LHX3, LHX5, LHX6, LILRA4, LINGO2, LINGO3, LMX1A, LRAT, LRP2, LRRC14B, LRRC2, LRRN4CL, LRTM2, LTF, LYZ, MADCAM1, MAG, MAGEE2, MAL, MAL2, MAOB, MAP3K19, MAP7D2, MAPK15, MARVELD3, MBP, MCHR2, MCM10, MELK, MEOX2, MEPE, MET, MEX3C, MFAP2, MGP, MIA, MICAL2, MKI67, MMEL1, MMP7, MMP9, MOBP, MOXD1, MPPED1, MRAP2, MS4A6A, MSTN, MSX2, MTUS2, MYBL2, MYH11, MYT1L, NCAPG, NDC80, NDST3, NDST4, NEFH, NEFL, NEFM, NELL1, NELL2, NEURL1, NEUROD2, NEUROD6, NGB, NGEF, NIPAL4, NKX6-2, NLRP2, NMU, NNAT, NNMT, NOS1, NPAS4, NPM2, NPNT, NPPA, NPTX1, NPTX2, NPY, NPY2R, NRG1, NRGN, NRIP3, NTSR1, NTSR2, NWD1, NWD2, NXPH2, NYAP2, OGDHL, OLFM3, OLFM4, OPALIN, OPRK1, OR2L13, OR4N2, OR7A5, OSM, OSR2, OTOF, PABPC1L2B, PACSIN1, PAH, PAK3, PAX1, PAX7, PAX8, PBK, PCDH8, PCDHA10, PCDHA11, PCDHA6, PCDHA9, PCDHGA11, PCDHGA12, PCDHGA3, PCDHGA5, PCDHGA9, PCDHGB1, PCDHGB5, PCLO, PCP4L1, PCSK1, PCSK2, PDE1C, PDGFD, PDLIM4, PDPN, PDYN, PENK, PHYHIP, PI16, PIMREG, PIRT, PITX1, PKP1, PLA2G2A, PLA2G5, PLAC8, PLCXD3, PLPPR3, PNMA5, PNMT, PNOC, POSTN, POU4F1, PPL, PPP1R14C, PPP2R2C, PPP4R4, PRKCG, PRLHR, PRMT8, PRPH2, PRSS16, PRSS3, PTER, PTGER3, PTGS2, PTH2R, PTPN3, PTPN5, PTPRN, PTPRR, PVALB, RALYL, RARRES2, RASAL1, RASGEF1A, RBFOX1, RBFOX3, RBM24, RBP4, RELN, REM1, RET, RFPL2, RGR, RGS1, RGS22, RGS4, RIMBP2, RIMS1, RIMS2, RIT2, RLBP1, RNF128, RPE65, RPH3A, RPRML, RRM2, RSPO2, RSPO3, RTBDN, RTN4RL1, RXFP1, RYR2, RYR3, S100A3, S100A8, S100A9, S1PR5, SCARA5, SCGN, SCIN, SCN9A, SCRT1, SCRT2, SDC4, SDR16C5, SEC14L5, SELE, SELL, SEMA3A, SEMA3E, SERPINA3, SERPINA5, SFRP2, SFRP5, SH2D5, SHANK1, SHC3, SHD, SHISA6, SHISA9, SHISAL1, SHOX2, SIAH3, SIGLEC14, SIX1, SLC12A5, SLC13A5, SLC14A1, SLC14A2, SLC17A6, SLC17A7, SLC17A8, SLC22A6, SLC24A2, SLC24A4, SLC27A2, SLC30A3, SLC32A1, SLC34A2, SLC35F3, SLC39A12, SLC47A2, SLC4A10, SLC5A11, SLC6A11, SLC6A15, SLC6A17, SLC6A7, SLC7A10, SLC7A4, SLC8A2, SLIT2, SLITRK4, SMIM43, SNAP25, SNCB, SNCG, SOCS3, SOHLH1, SOWAHA, SOWAHB, SOX10, SP8, SPHKAP, SPMIP6, SPOCD1, SRPX2, SRRM4, SST, SSTR1, SSTR3, ST18, ST6GALNAC5, STAC, STAC2, STAT4, STC2, STMN2, STX1A, STXBP5L, STYK1, SULF1, SULT4A1, SUSD5, SV2B, SV2C, SVOP, SYCE1, SYN1, SYN2, SYNGR3, SYNPO, SYNPR, SYT1, SYT13, SYT16, SYT2, SYT4, SYT5, SYT7, SYTL5, TAC1, TAC3, TAFA1, TBR1, TCERG1L, TEKT1, TENM2, TESPA1, TFCP2L1, TFPI, THEMIS, TKTL1, TMC3, TMEM125, TMEM130, TMEM132D, TMEM144, TMEM196, TMEM215, TMEM233, TMEM278, TMPRSS3, TMT1B, TNFRSF8, TNFSF12-TNFSF13, TNFSF13B, TNFSF18, TNNT1, TNNT2, TNR, TOM1L1, TOP2A, TPSB2, TREM1, TRH, TRHDE, TRIM67, TROAP, TRPC5, TRPM3, TRPM8, TSHR, TSTD1, TTK, TYRP1, UBE2C, UBXN10, UNC13C, UNC5D, USH1C, VAV3, VCAM1, VGF, VIP, VIPR2, VSNL1, VSTM2A, VSTM2L, VWC2L, WDR38, WFIKKN2, WIF1, WNT10B, WNT2, WSCD2, XIRP1, XK, XKR7, ZCCHC12, ZDHHC23, ZFR2, ZMAT4, ZNF208, ZNF385B, ZNF385D, ZNF560, ZNF676, ZNF831
Column: 41598_2022_7223_MOESM2_ESM.xlsx-Supplementary_Data_S2-gene_id
Caption: genes that are correlated in all samples was divided into five modules (Supplementary Data **S2**)  Dataset S2

Genes (97): ABCA13, ACADL, ACAN, ACY3, AMH, AR, ATOH8, B3GALT1, B3GALT5, BARHL1, BPIFB2, C10orf105, CDH7, CDKL5, CFAP221, CLEC4F, COL11A1, COL28A1, CREB3L1, DCT, DDIT4L, DDR2, DMD, DNAI4, DRC7, DTHD1, DUSP4, EMILIN3, EPHA4, EPHA6, ETV4, F2RL1, FNDC7, FOXP2, GABRA2, GALR1, GJA1, GPR88, GSX1, HOXA13, IL1B, LEFTY2, LHX1, LHX5, LONRF3, LRRC14B, LYPD6, MACF1, MADCAM1, MAP3K19, MBNL3, MMEL1, MOXD1, MSTN, MSX2, MYH6, MYH7, NDST3, OR4N2, PAPPA, PCDHGA3, PCOLCE2, PDGFD, PGF, PHEX, POU4F1, PTPN14, RAB27B, RASSF9, RELN, RPE65, SCN7A, SEMA3A, SESN3, SHISA9, SLC39A12, SLC7A10, SP8, STC2, STOX1, SULF1, TFPI, TLX1, TMC1, TMEM132E, TMPRSS3, TNNT1, TRIM67, TRPM3, VGF, WIF1, ZFR2, ZIC5, ZIM2, ZNF518B, ZNF662, ZNF676
Column: 41598_2022_7223_MOESM1_ESM.xlsx-DMD-Ensembl_ID
Caption: identified. These included 32 down-regulated genes and 74 up-regulated genes (Fig. 4a, Supplementary Data **S1**)  Dataset S1

Genes (91): ABCA13, ACADL, ACAN, ACY3, AMH, AR, ATOH8, B3GALT1, B3GALT5, BARHL1, C10orf105, CDH7, CDKL5, CLEC4F, COL11A1, COL28A1, CREB3L1, DCT, DDIT4L, DDR2, DMD, DTHD1, DUSP4, EMILIN3, EPHA4, EPHA6, ETV4, F2RL1, FNDC7, FOXP2, GABRA2, GALR1, GJA1, GPR88, GSX1, HOXA13, IL1B, LEFTY2, LHX1, LHX5, LONRF3, LRRC14B, LYPD6, MADCAM1, MBNL3, MMEL1, MOXD1, MSTN, MSX2, MYH6, MYH7, NDST3, OR4N2, PAPPA, PCDHGA3, PCOLCE2, PDGFD, PGF, PHEX, POU4F1, PTPN14, RAB27B, RASSF9, RELN, RPE65, SCN7A, SEMA3A, SESN3, SHISA9, SLC39A12, SLC7A10, SP8, STC2, STOX1, SULF1, TFPI, TLX1, TMC1, TMEM132E, TMPRSS3, TNNT1, TRIM67, TRPM3, VGF, WIF1, ZFR2, ZIC5, ZIM2, ZNF518B, ZNF662, ZNF676
Column: 41598_2022_7223_MOESM1_ESM.xlsx-DMD-Symbol
Caption: identified. These included 32 down-regulated genes and 74 up-regulated genes (Fig. 4a, Supplementary Data **S1**)  Dataset S1

Genes (154): A2ML1, ABCA13, ABCD2, ACADL, ACSS3, ADAMTS20, AIFM3, ALDH1A1, AMH, AMIGO2, ANGPT1, ANKRD35, ANKRD45, AQP1, AQP4, AQP5, ARMC3, ASIC4, ATCAY, BANK1, BEST3, C10orf105, C16orf89, C1QL1, C8orf34, CACNG4, CARTPT, CD109, CDS1, CFAP221, CFAP90, CHI3L1, CHRNA4, CLDN10, CNMD, COL20A1, CPNE6, CYP11A1, DAPL1, DCDC2, DDIT4L, DLL3, DMKN, DRC11, DYNLT5, EFHC2, EMILIN3, EPHX2, EVC2, F3, FAM181A, FBXO17, FERMT1, FGFR3, FHDC1, FLNC, FXYD1, FXYD2, GABRA2, GALR1, GJA1, GJB6, GMPR, GNG12, GPC5, GPR143, GPR17, GSTM5, HMX1, HOPX, HPSE2, HS6ST3, HSPB6, IGSF1, IL20RA, KCNE5, KIAA0319, KIF26A, KLHL26, KLRC2, LGI1, LGI4, LGR6, LHFPL3, LHX5, LINGO1, LRRIQ1, LYPD6, MAOB, MAP3K19, MEGF10, MFAP5, MMEL1, MOXD1, MYBPC1, MYT1, NDST3, NDST4, NPB, NPPA, NWD1, OTOS, OTX1, P2RY2, PAX1, PCDHGA3, PCDHGB2, PCOLCE2, PGF, PHEX, PLA2G5, PLAAT5, PLCXD3, PLPPR1, PLPPR3, PRDM16, PYGM, RAB36, RANBP17, RASSF9, RGN, RGS22, RNF43, RYR3, SCGB1D2, SDC4, SELENBP1, SHD, SHROOM3, SLC13A5, SLC26A4, SLC2A10, SLC39A12, SLC6A11, SLC7A10, SP8, SPHKAP, STC2, TEKT1, TGFB2, TLX1, TMC1, TMEM150C, TMPRSS3, TOM1L1, TRIM67, TRPM3, TTC12, UBXN10, UNC5D, WFIKKN2, XK, ZIC5, ZMYND12
Column: 41598_2022_7223_MOESM1_ESM.xlsx-Dp71-Ensembl_ID
Caption: identified. These included 32 down-regulated genes and 74 up-regulated genes (Fig. 4a, Supplementary Data **S1**)  Dataset S1

Genes (146): A2ML1, ABCA13, ABCD2, ACADL, ACSS3, ADAMTS20, AIFM3, ALDH1A1, AMH, AMIGO2, ANGPT1, ANKRD35, ANKRD45, AQP1, AQP4, AQP5, ARMC3, ATCAY, BANK1, BEST3, C10orf105, C16orf89, C1QL1, C8orf34, CACNG4, CARTPT, CD109, CDS1, CFAP90, CHI3L1, CHRNA4, CLDN10, COL20A1, CPNE6, CYP11A1, DAPL1, DCDC2, DDIT4L, DLL3, DMKN, DRC11, DYNLT5, EFHC2, EMILIN3, EPHX2, EVC2, F3, FAM181A, FBXO17, FERMT1, FGFR3, FHDC1, FLNC, FXYD1, FXYD2, GABRA2, GALR1, GJA1, GJB6, GMPR, GNG12, GPC5, GPR143, GPR17, GSTM5, HMX1, HOPX, HPSE2, HS6ST3, HSPB6, IGSF1, IL20RA, KIAA0319, KIF26A, KLHL26, KLRC2, LGI1, LGI4, LGR6, LHFPL3, LHX5, LINGO1, LRRIQ1, LYPD6, MAOB, MEGF10, MFAP5, MMEL1, MOXD1, MYBPC1, MYT1, NDST3, NDST4, NPB, NPPA, NWD1, OTOS, OTX1, P2RY2, PAX1, PCDHGA3, PCDHGB2, PCOLCE2, PGF, PHEX, PLA2G5, PLCXD3, PRDM16, PYGM, RAB36, RANBP17, RASSF9, RGN, RGS22, RNF43, RYR3, SCGB1D2, SDC4, SELENBP1, SHD, SHROOM3, SLC13A5, SLC26A4, SLC2A10, SLC39A12, SLC6A11, SLC7A10, SP8, SPHKAP, STC2, TEKT1, TGFB2, TLX1, TMC1, TMEM150C, TMPRSS3, TOM1L1, TRIM67, TRPM3, TTC12, UBXN10, UNC5D, WFIKKN2, XK, ZIC5, ZMYND12
Column: 41598_2022_7223_MOESM1_ESM.xlsx-Dp71-Symbol
Caption: identified. These included 32 down-regulated genes and 74 up-regulated genes (Fig. 4a, Supplementary Data **S1**)  Dataset S1

Genes (396): ABCA13, ABCC8, ACTL6B, ADAP1, AGAP2, AK5, AMER3, ANK1, ANKRD55, AR, ARHGDIG, ASIC2, ASIC4, ASPDH, ASPHD1, ASPM, ATCAY, B3GALT5, BEND4, BUB1B, C10orf105, C1QL2, C7orf57, CA10, CABP1, CACNA1I, CACNG2, CACNG3, CALN1, CALY, CAMK2B, CAMKV, CARMIL2, CBLN1, CCK, CCKBR, CCN4, CD163, CD300LG, CD36, CDC20, CDCA2, CDCA8, CDH18, CDH9, CDK5R2, CELF3, CELF4, CELF5, CENPA, CENPF, CHD5, CHGA, CHGB, CHRM1, CHRNA4, CIDEA, CKAP2L, CKMT1A, CLEC2L, CLEC5A, CLIC6, CLVS1, CNDP1, CNTN6, CNTNAP4, COL11A1, COL14A1, COL1A1, COL20A1, COL26A1, COL28A1, COL3A1, COL4A1, COL8A1, CORO6, CPLX1, CPLX2, CPLX3, CPNE4, CPNE5, CPNE7, CPNE9, CRHR1, CRTAC1, CRYM, CSDC2, CSMD3, CUX2, CYP4F12, DACH2, DDIT4L, DDN, DDR2, DEPDC1, DHRS2, DLGAP5, DLL3, DMRTA2, DNAH11, DNM1, DOC2A, DPEP1, E2F7, ECM2, EEF1A2, EGR4, EIF4E1B, ELFN2, EMILIN3, ESM1, ESPL1, F2RL1, F2RL2, FA2H, FAM163B, FAP, FBLL1, FNDC7, FREM2, FRRS1, FXYD7, GABRA1, GABRA3, GABRA4, GABRA5, GABRB2, GABRD, GABRG2, GAD2, GAP43, GAS2L3, GDA, GDAP1L1, GFRA1, GJB1, GJD2, GNAL, GNG3, GPR12, GPR17, GPR27, GPR6, GPX8, GRIA1, GRIN1, GRIN3A, GRIP2, GRM2, GRM4, GRM5, GSX2, H3C6, HAND2, HCN1, HCN4, HECW1, HIPK4, HMX1, HOXA1, HOXA10, HOXA11, HOXA13, HOXA3, HOXA4, HOXA5, HOXA7, HOXA9, HOXB3, HPD, HRH3, HTR5A, HTR6, ICAM5, INA, INSM2, IQSEC3, IQUB, IRX5, ISLR2, ITGA2, JPH3, JPH4, KCNA1, KCNA4, KCNB2, KCNC2, KCNIP2, KCNK10, KCNK12, KCNK3, KCNQ2, KCNT1, KIF14, KIF18A, KIF20A, KIF23, KIF2C, KIF4A, KLHDC7A, KLHL35, KLK6, KLK7, KLRC2, KLRC3, KNL1, KRT17, L1CAM, LGI3, LHX5, LRFN5, LRGUK, LRRC14B, LRRTM1, LRRTM4, LY6H, LYPD6, MACROH2A2, MADCAM1, MAG, MAL2, MAP3K19, MATK, MBNL3, MCHR1, MEOX2, MEX3C, MFAP5, MMP17, MOXD1, MPPED1, MSTN, MSX2, MYH7, MYOD1, MYT1L, NEFL, NEFM, NELL1, NEURL1, NEUROD1, NEUROD2, NEUROD6, NKAIN1, NKX2-5, NMNAT2, NPPA, NPY, NRGN, NRSN1, NSG1, NSG2, NTS, NYAP2, OLIG1, OPRK1, OSR2, OTP, PACSIN1, PAX1, PCBP3, PCDHA1, PCP4L1, PCSK2, PDGFD, PDIA2, PDPN, PHEX, PHYHIP, PLPPR3, PNMA5, PNMA6A, PPP1R14C, PPP1R1A, PRKCB, PRKCG, PRMT8, PRR11, PSD, PTPN14, PTPN5, PTPRN, PTPRR, PWWP3B, RAB3C, RALYL, RASL10A, RASSF9, RBFOX1, RBFOX3, REST, RGS22, RGS4, RIMS1, RIMS2, RIMS4, RIT2, RPE65, RPH3A, RSPH4A, RTN4RL2, RUNDC3A, RXFP1, SCGN, SCN2B, SCN3B, SCRT1, SCRT2, SDR16C5, SESN3, SH2D5, SH3GL3, SHD, SHISA9, SHISAL1, SHOX2, SLC12A5, SLC17A6, SLC17A7, SLC1A6, SLC32A1, SLC35F3, SLC4A10, SLC5A11, SLC6A17, SLC6A7, SLC7A14, SLC8A2, SMOC1, SNAP25, SNAP91, SNCA, SNCB, SNCG, SNTG1, SOHLH1, SPAG17, SPATA6, SPHKAP, SRRM3, SRRM4, SST, ST8SIA2, ST8SIA3, STAC, STMN2, STMN4, STX1A, STX1B, SULF1, SULT4A1, SVOP, SYCE1, SYN1, SYN2, SYNGR3, SYNPR, SYT13, SYT4, SYT5, TAFA2, TAGLN3, TEKT1, TF, TLX1, TMEFF2, TMEM125, TMEM130, TMEM132D, TMEM132E, TMEM151A, TMEM151B, TMEM196, TNFRSF11B, TNNT1, TRIM67, TRPM3, TTC9B, UBE2QL1, USH1C, VGF, VGLL3, VIP, VSNL1, VSTM2A, VSTM2B, VWA5B2, VWC2, VWC2L, WNT10B, WSCD2, XKR7, YPEL4, ZFR2, ZMAT4, ZNHIT2
Column: 41598_2022_7223_MOESM1_ESM.xlsx-Dp71ab-Ensembl_ID
Caption: identified. These included 32 down-regulated genes and 74 up-regulated genes (Fig. 4a, Supplementary Data **S1**)  Dataset S1

Genes (377): ABCA13, ABCC8, ACTL6B, ADAP1, AGAP2, AK5, ANK1, ANKRD55, AR, ARHGDIG, ASPDH, ASPHD1, ASPM, ATCAY, ATP6V1G2, B3GALT5, BEND4, BUB1B, C10orf105, C1QL2, C7orf57, CA10, CABP1, CACNA1I, CACNG2, CACNG3, CALN1, CALY, CAMK2B, CAMKV, CBLN1, CCK, CCKBR, CD163, CD300LG, CD36, CDC20, CDCA2, CDCA8, CDH18, CDH9, CDK5R2, CELF3, CELF4, CELF5, CENPA, CENPF, CHD5, CHGA, CHGB, CHRM1, CHRNA4, CIDEA, CKMT1A, CLEC2L, CLEC5A, CLIC6, CLVS1, CNDP1, CNTN6, CNTNAP4, COL11A1, COL14A1, COL1A1, COL20A1, COL28A1, COL3A1, COL4A1, COL8A1, CORO6, CPLX1, CPLX2, CPLX3, CPNE4, CPNE5, CPNE7, CPNE9, CRHR1, CRTAC1, CRYM, CSDC2, CSMD3, CUX2, CYP4F12, DACH2, DDIT4L, DDN, DDR2, DEPDC1, DHRS2, DLGAP5, DLL3, DMRTA2, DNAH11, DNM1, DOC2A, DPEP1, E2F7, ECM2, EEF1A2, EGR4, EIF4E1B, ELFN2, EMILIN3, ESM1, ESPL1, F2RL1, F2RL2, FA2H, FAM163B, FAP, FBLL1, FNDC7, FREM2, FRRS1, FXYD7, GABRA1, GABRA3, GABRA4, GABRA5, GABRB2, GABRD, GABRG2, GAD2, GAP43, GAS2L3, GDA, GDAP1L1, GFRA1, GJB1, GJD2, GNAL, GNG3, GPR12, GPR17, GPR27, GPR6, GPX8, GRIA1, GRIN1, GRIN3A, GRIP2, GRM2, GRM4, GRM5, GSX2, HAND2, HCN1, HCN4, HECW1, HIPK4, HMX1, HOXA1, HOXA10, HOXA11, HOXA13, HOXA3, HOXA4, HOXA5, HOXA7, HOXA9, HOXB3, HPD, HRH3, HTR5A, HTR6, ICAM5, INA, INSM2, IQSEC3, IQUB, IRX5, ISLR2, ITGA2, JPH3, JPH4, KCNA1, KCNA4, KCNB2, KCNC2, KCNIP2, KCNK10, KCNK12, KCNK3, KCNQ2, KCNT1, KIF14, KIF18A, KIF20A, KIF23, KIF2C, KIF4A, KLHDC7A, KLHL35, KLK6, KLK7, KLRC2, KLRC3, KRT17, L1CAM, LGI3, LHX5, LRFN5, LRGUK, LRRC14B, LRRTM1, LRRTM4, LY6H, LYPD6, MADCAM1, MAG, MAL2, MATK, MBNL3, MCHR1, MEOX2, MEX3C, MFAP5, MMP17, MOG, MOXD1, MPPED1, MSTN, MSX2, MYH7, MYOD1, MYT1L, NEFL, NEFM, NELL1, NEUROD1, NEUROD2, NEUROD6, NKAIN1, NKX2-5, NMNAT2, NPPA, NPY, NRGN, NRSN1, NTS, OLIG1, OPRK1, OSR2, OTP, PACSIN1, PAX1, PCBP3, PCDHA1, PCP4L1, PCSK2, PDGFD, PDIA2, PDPN, PHEX, PHYHIP, PNMA5, PNMA6A, PPP1R14C, PPP1R1A, PRKCB, PRKCG, PRMT8, PRR11, PSD, PTPN14, PTPN5, PTPRN, PTPRR, RAB3C, RALYL, RASL10A, RASSF9, REST, RGS22, RGS4, RIMS1, RIMS2, RIMS4, RIT2, RPE65, RPH3A, RSPH4A, RTN4RL2, RUNDC3A, RXFP1, SCGN, SCN2B, SCN3B, SCRT1, SCRT2, SDR16C5, SESN3, SH2D5, SH3GL3, SHD, SHISA9, SHOX2, SLC12A5, SLC17A6, SLC17A7, SLC1A6, SLC32A1, SLC35F3, SLC4A10, SLC5A11, SLC6A17, SLC6A7, SLC7A14, SLC8A2, SMOC1, SNAP25, SNAP91, SNCA, SNCB, SNCG, SNTG1, SOHLH1, SPAG17, SPATA6, SPHKAP, SRRM3, SRRM4, SST, ST8SIA2, ST8SIA3, STAC, STMN2, STMN4, STX1A, STX1B, SULF1, SULT4A1, SVOP, SYCE1, SYN1, SYN2, SYNGR3, SYNPR, SYT13, SYT4, SYT5, TAGLN3, TEKT1, TF, TLX1, TMEFF2, TMEM125, TMEM130, TMEM132D, TMEM132E, TMEM151A, TMEM151B, TMEM196, TNFRSF11B, TNNT1, TRIM67, TRPM3, TTC9B, UBE2QL1, USH1C, VGF, VGLL3, VIP, VSNL1, VSTM2A, VSTM2B, VWA5B2, VWC2, VWC2L, WNT10B, WSCD2, XKR7, YPEL4, ZFR2, ZMAT4, ZNHIT2
Column: 41598_2022_7223_MOESM1_ESM.xlsx-Dp71ab-Symbol
Caption: identified. These included 32 down-regulated genes and 74 up-regulated genes (Fig. 4a, Supplementary Data **S1**)  Dataset S1

Genes (574): ABCA6, ABCG4, ACAN, ACP7, ACSM5, ACTL6B, ADAD2, ADAM11, ADAMTS15, ADAMTS20, ADAMTSL3, ADCYAP1R1, ADGRG6, ADRB1, AIFM3, AK5, AMER3, ANK1, ANKFN1, ANKRD44, ANKRD55, ANO4, AR, ARHGDIG, ARMC3, ARSF, ASIC2, ASPDH, ASPHD1, ASPM, ASXL2, ATF7IP, ATL3, ATP2B3, B3GALT5, BARD1, BEGAIN, BEX5, BICDL1, BMP8B, BPIFB2, BTBD8, BUB1, BUB1B, C1QL2, C1QTNF4, C1orf115, C7orf57, CA12, CA7, CABP1, CACNA1I, CACNA2D3, CACNG2, CACNG3, CALY, CAMK1G, CAMK2A, CAMK2B, CAMK2N2, CAMK4, CARMIL2, CARTPT, CASZ1, CCK, CCKBR, CCL3L3, CCNB2, CCNT1, CD163, CD226, CD300LG, CD84, CDCA2, CDH15, CDH7, CDH9, CDK5R2, CDKL5, CELF3, CELF4, CELSR1, CENPF, CENPI, CENPV, CFAP276, CHD5, CHGA, CHGB, CHRDL2, CHRM1, CHRNA2, CHST9, CIDEA, CKAP2L, CLDN10, CLEC17A, CLEC2L, CLEC4G, CLSPN, CLVS1, CNDP1, CNTN3, COL11A1, COL17A1, COL26A1, COL28A1, COL4A6, CORO6, COX7A1, CP, CPAMD8, CPLX1, CPLX2, CPLX3, CPNE4, CPNE6, CPNE7, CPNE9, CPS1, CREB3L1, CRH, CRYM, CTXN3, CUX2, CX3CR1, CXCL14, CYB5R2, CYBB, CYGB, CYP11A1, CYP26B1, CYP4F12, CYSLTR1, DCC, DCT, DDI2, DDN, DDR2, DEFB119, DEPDC1, DGKI, DIO2, DLEC1, DLGAP5, DLX1, DMD, DMTN, DNAI4, DNM1, DOC2A, DOCK2, DOCK8, DRC7, DTHD1, DUSP4, E2F2, ECM2, EEF1A2, EGFR, EGR4, EIF4E1B, EMX1, ENTPD3, ERN1, ETV4, EYA3, F2RL1, FADS6, FAM153A, FAM81A, FBN2, FBXO2, FER, FIGN, FOXD3, FOXP2, FRRS1, FUT5, FXYD1, FXYD7, FYB1, GABRA1, GABRA4, GABRA5, GABRD, GABRG2, GAD2, GALNT17, GAPT, GAS2L3, GBP3, GDA, GJA3, GJB6, GLIS3, GLRA2, GLS2, GLT1D1, GNG3, GOLGA7B, GPR101, GPR22, GPR26, GPR27, GPR3, GPR34, GPR6, GPR82, GREB1L, GREM2, GRIN1, GRIP2, GRM2, GRM4, GRM5, GRM7, HAPLN4, HAS2, HCN1, HCN4, HIPK4, HOXA13, HPCA, HPSE, HRH3, HS3ST1, HS3ST2, HTR5A, HTR6, ICAM5, IGFBPL1, IGSF9B, IL1B, INA, INSM2, IPMK, IQSEC3, IRX1, IRX5, ISLR2, ITGA2, ITGA9, ITPKA, KCNA1, KCNA5, KCNB2, KCNC2, KCNE5, KCNF1, KCNH3, KCNIP2, KCNJ11, KCNJ4, KCNK3, KCNN3, KCNS1, KCNS2, KCNT1, KCNV1, KIAA1958, KIF14, KIF18A, KIF20A, KIF2C, KIRREL3, KLHL35, KLK7, KNL1, KRT17, KRT19, L1CAM, LCOR, LEFTY2, LGI1, LHX1, LHX2, LHX5, LHX6, LILRA1, LIPG, LNPEP, LONRF3, LPAR4, LPP, LRRC14B, MACF1, MADCAM1, MAL2, MAMDC2, MAML2, MAN1A2, MAP1LC3A, MAP3K19, MAP7D2, MBNL3, MCHR1, MCHR2, MEX3C, MKI67, MMEL1, MMP16, MMRN1, MPPED1, MRAP2, MRC1, MSTN, MSX2, MTARC2, MYSM1, MYT1L, N4BP2, NBEAL1, NCAN, NCOA2, NDST4, NEDD4, NEFH, NEFL, NEFM, NELL1, NEURL1, NEUROD2, NEUROD6, NFATC2, NGB, NGEF, NHLRC2, NKAIN3, NKD2, NNAT, NOTCH2, NOTUM, NPM2, NPTX1, NPTX2, NPY, NRG1, NRGN, NRN1, NWD2, NXPH4, OGDHL, OGFRL1, OLFM3, OLFM4, OPALIN, OPRK1, OR4N2, P2RY12, P2RY13, PACSIN1, PARD3B, PCDH8, PCP4L1, PCSK1, PCSK2, PDCD1LG2, PDE3A, PDGFD, PDIA2, PDLIM4, PDZD7, PENK, PGA4, PHEX, PHLDA3, PHYHIP, PIK3C2G, PIK3CG, PLAC9, PLEKHA5, PLPPR3, PLXDC2, PNMT, PNOC, POU3F4, POU4F1, PPM1L, PPP1R14C, PPP1R1A, PPP2R2C, PRKCG, PRMT8, PROX1, PRR11, PRSS3, PSD, PTAFR, PTGES, PTH2R, PTPN14, PTPN5, PTPRC, PTPRN, PTPRR, PVALB, PYGO1, RAB26, RAB27B, RAB3A, RALGPS2, RASAL1, RASD2, RASSF9, RBFOX1, RBFOX3, RBP4, REL, RELL2, REM1, REST, RGS4, RHBDL1, RHOV, RIMBP2, RIN1, RIPK4, RIT2, RLBP1, RNF128, RPE65, RPH3A, RPRML, RSPO2, RTBDN, RTN4R, RTN4RL1, RTN4RL2, RUFY4, RUNX1, RXFP1, RYR2, S1PR3, SCARA5, SCG2, SCG5, SCGN, SCIN, SCN7A, SCRT1, SCRT2, SDR16C5, SDS, SEMA3D, SERINC5, SESN3, SEZ6L2, SFMBT2, SFT2D2, SGO1, SH2D5, SHC3, SHISA9, SHISAL1, SIX1, SLC12A5, SLC13A5, SLC17A6, SLC17A7, SLC17A8, SLC30A3, SLC32A1, SLC35F3, SLC4A10, SLC6A17, SLC6A7, SLC7A10, SLC8A2, SLN, SMIM43, SNAP25, SNCB, SNCG, SOHLH1, SOX5, SPATA6, SPMIP6, SPRN, SPRY4, SRRM3, SRRM4, SST, ST8SIA5, STAC2, STAT4, STMN2, STMN4, STON1, STON1-GTF2A1L, STOX1, STX1A, STYK1, SULF1, SULT4A1, SVOP, SYCE1, SYN1, SYN2, SYNGR3, SYNPR, SYT1, SYT12, SYT13, SYT4, SYT5, SYT7, TAC1, TAC3, TAFA1, TAOK1, TBX5, TENT5C, TESPA1, TEX9, TFPI, TFR2, TLR1, TLR5, TLR6, TLR7, TLR8, TLX1, TMC1, TMC3, TMED7-TICAM2, TMEM106A, TMEM125, TMEM130, TMEM132D, TMEM151B, TMEM158, TMEM196, TNFSF18, TNFSF8, TNNT1, TNNT2, TNR, TOP2A, TPD52L1, TRHDE, TRIM67, TSHR, TTC9B, TTK, UHMK1, VCAM1, VCAN, VGF, VIP, VSIG4, VSNL1, VSTM2L, VWA5B2, VWC2L, WDFY4, WFDC1, WNK3, WNT10B, WNT5A, WSCD2, YBX2, ZBTB20, ZCCHC12, ZFR2, ZIM2, ZKSCAN8, ZNF474, ZNF518B, ZNF560, ZNF573, ZNF662, ZNF81, ZNHIT2
Column: 41598_2022_7223_MOESM1_ESM.xlsx-Dp427m-Ensembl_ID
Caption: identified. These included 32 down-regulated genes and 74 up-regulated genes (Fig. 4a, Supplementary Data **S1**)  Dataset S1

Genes (543): ABCA6, ABCG4, ACAN, ACSM5, ACTL6B, ADAD2, ADAM11, ADAMTS15, ADAMTS20, ADAMTSL3, ADCYAP1R1, ADRB1, AIFM3, AK5, ANK1, ANKFN1, ANKRD44, ANKRD55, ANO4, AR, ARHGDIG, ARMC3, ARSF, ASPDH, ASPHD1, ASPM, ASXL2, ATF7IP, ATL3, ATP2B3, B3GALT5, BARD1, BEGAIN, BEX5, BMP8B, BTBD8, BUB1, BUB1B, C1QL2, C1QTNF4, C1orf115, C7orf57, CA12, CA7, CABP1, CACNA1I, CACNA2D3, CACNG2, CACNG3, CALY, CAMK1G, CAMK2A, CAMK2B, CAMK2N2, CAMK4, CARTPT, CASZ1, CCK, CCKBR, CCNB2, CCNT1, CD163, CD226, CD300LG, CD84, CDCA2, CDH15, CDH7, CDH9, CDK5R2, CDKL5, CELF3, CELF4, CELSR1, CENPF, CENPI, CENPV, CFAP276, CHD5, CHGA, CHGB, CHRDL2, CHRM1, CHRNA2, CHST9, CIDEA, CLDN10, CLEC17A, CLEC2L, CLEC4G, CLSPN, CLVS1, CNDP1, CNTN3, COL11A1, COL17A1, COL28A1, COL4A6, CORO6, COX7A1, CP, CPAMD8, CPLX1, CPLX2, CPLX3, CPNE4, CPNE6, CPNE7, CPNE9, CPS1, CREB3L1, CRH, CRYM, CTXN3, CUX2, CX3CR1, CXCL14, CYB5R2, CYBB, CYGB, CYP11A1, CYP26B1, CYP4F12, CYSLTR1, DCC, DCT, DDI2, DDN, DDR2, DEFB119, DEPDC1, DGKI, DIO2, DLEC1, DLGAP5, DLX1, DMD, DNM1, DOC2A, DOCK2, DOCK8, DTHD1, DUSP4, E2F2, ECM2, EEF1A2, EGFR, EGR4, EIF4E1B, EMX1, ENTPD3, ERN1, ETV4, EYA3, F2RL1, FADS6, FAM153A, FAM81A, FBN2, FBXO2, FER, FIGN, FOXD3, FOXP2, FRRS1, FUT5, FXYD1, FXYD7, GABRA1, GABRA4, GABRA5, GABRD, GABRG2, GAD2, GAPT, GAS2L3, GBP3, GDA, GJA3, GJB6, GLIS3, GLRA2, GLS2, GLT1D1, GNG3, GOLGA7B, GPR101, GPR22, GPR26, GPR27, GPR3, GPR34, GPR6, GPR82, GREB1L, GREM2, GRIN1, GRIP2, GRM2, GRM4, GRM5, GRM7, HAPLN4, HAS2, HCN1, HCN4, HIPK4, HOXA13, HPCA, HPSE, HRH3, HS3ST1, HS3ST2, HTR5A, HTR6, ICAM5, IGFBPL1, IGSF9B, IL1B, INA, INSM2, IPMK, IQSEC3, IRX1, IRX5, ISLR2, ITGA2, ITGA9, ITPKA, KCNA1, KCNA5, KCNB2, KCNC2, KCNF1, KCNH3, KCNIP2, KCNJ11, KCNJ4, KCNK3, KCNN3, KCNS1, KCNS2, KCNT1, KCNV1, KIAA1958, KIF14, KIF18A, KIF20A, KIF2C, KIRREL3, KLHL35, KLK7, KRT17, KRT19, L1CAM, LCOR, LEFTY2, LGI1, LHX1, LHX2, LHX5, LHX6, LILRA1, LIPG, LNPEP, LONRF3, LPAR4, LPP, LRRC14B, MADCAM1, MAL2, MAMDC2, MAML2, MAN1A2, MAP1LC3A, MAP7D2, MBNL3, MCHR1, MCHR2, MEX3C, MKI67, MMEL1, MMP16, MMRN1, MPPED1, MRAP2, MRC1, MSTN, MSX2, MYSM1, MYT1L, N4BP2, NBEAL1, NCAN, NCOA2, NDST4, NEDD4, NEFH, NEFL, NEFM, NELL1, NEUROD2, NEUROD6, NFATC2, NGB, NGEF, NHLRC2, NKAIN3, NKD2, NNAT, NOTCH2, NOTUM, NPM2, NPTX1, NPTX2, NPY, NRG1, NRGN, NRN1, NXPH4, OGDHL, OGFRL1, OLFM3, OLFM4, OPALIN, OPRK1, OR4N2, P2RY12, P2RY13, PACSIN1, PARD3B, PCDH8, PCP4L1, PCSK1, PCSK2, PDCD1LG2, PDE3A, PDGFD, PDIA2, PDLIM4, PDZD7, PENK, PGA3, PGA4, PHEX, PHLDA3, PHYHIP, PIK3C2G, PIK3CG, PLAC9, PLEKHA5, PLXDC2, PNMT, PNOC, POU3F4, POU4F1, PPM1L, PPP1R14C, PPP1R1A, PPP2R2C, PRKCG, PRMT8, PROX1, PRR11, PRSS3, PSD, PTAFR, PTGES, PTH2R, PTPN14, PTPN5, PTPRC, PTPRN, PTPRR, PVALB, RAB26, RAB27B, RAB3A, RALGPS2, RASAL1, RASD2, RASSF9, RBP4, REL, RELL2, REM1, REST, RGS4, RHBDL1, RHOV, RIMBP2, RIN1, RIPK4, RIT2, RLBP1, RNF128, RPE65, RPH3A, RPRML, RSPO2, RTBDN, RTN4R, RTN4RL1, RTN4RL2, RUFY4, RUNX1, RXFP1, RYR2, S1PR3, SCARA5, SCG2, SCG5, SCGN, SCIN, SCN7A, SCRT1, SCRT2, SDR16C5, SDS, SEMA3D, SERINC5, SESN3, SEZ6L2, SFMBT2, SFT2D2, SH2D5, SHC3, SHISA9, SIX1, SLC12A5, SLC13A5, SLC17A6, SLC17A7, SLC17A8, SLC30A3, SLC32A1, SLC35F3, SLC4A10, SLC6A17, SLC6A7, SLC7A10, SLC8A2, SLN, SNAP25, SNCB, SNCG, SOHLH1, SOX5, SPATA6, SPMIP6, SPRN, SPRY4, SRRM3, SRRM4, SST, ST8SIA5, STAC2, STAT4, STMN2, STMN4, STON1, STON1-GTF2A1L, STOX1, STX1A, STYK1, SULF1, SULT4A1, SVOP, SYCE1, SYN1, SYN2, SYNGR3, SYNPR, SYT1, SYT12, SYT13, SYT4, SYT5, SYT7, TAC1, TAC3, TAOK1, TBX5, TEX9, TFPI, TFR2, TLR1, TLR5, TLR6, TLR7, TLR8, TLX1, TMC1, TMC3, TMED7-TICAM2, TMEM106A, TMEM125, TMEM130, TMEM132D, TMEM151B, TMEM158, TMEM196, TNF, TNFSF18, TNFSF8, TNNT1, TNNT2, TNR, TOP2A, TPD52L1, TRHDE, TRIM67, TSHR, TTC9B, TTK, UHMK1, VCAM1, VCAN, VGF, VIP, VSIG4, VSNL1, VSTM2L, VWA5B2, VWC2L, WDFY4, WFDC1, WNK3, WNT10B, WNT5A, WSCD2, YBX2, ZBTB20, ZCCHC12, ZFR2, ZIM2, ZNF474, ZNF518B, ZNF560, ZNF573, ZNF662, ZNF81, ZNHIT2
Column: 41598_2022_7223_MOESM1_ESM.xlsx-Dp427m-Symbol
Caption: identified. These included 32 down-regulated genes and 74 up-regulated genes (Fig. 4a, Supplementary Data **S1**)  Dataset S1

Paper: PMC8881458
